Gene lists read by software from the paper's tables and supplementary files (Rummagene). Names were converted to human gene symbols, whatever the organism studied; row order is not kept.

Genes (20): ADIRF, CIDEA, CIDEC, CKS2, COL1A1, COL5A1, DLK1, HBB, NREP, PCLAF, PLIN1, PPP1R1A, RRM2, SAA1, SAA2, SAA2-SAA4, SERPINE2, SLC19A3, TYMS, ZIC1
Column: ott-13-6523.nxml--Gene
Caption: the Gene Expression Omnibus (GEO) database has shown that RRM2 was overexpressed in liposarcoma (**Table 1**)  Significant DEGs with the |log FC| at the Top of the ListCOL1A1CKS2TYMSKIAA0101DLK1NREPZIC1SERPINE2RRM2COL5A1PLIN1SAA2-SAA4SLC19A3ADIRFPPP1R1ASAA1SAA2CIDECHBBCIDEA

Paper: PMC7342604
